Gene lists read by software from the paper's tables and supplementary files (Rummagene). Names were converted to human gene symbols, whatever the organism studied; row order is not kept.

Genes (19): CRHR1, ARPC1B, ADH7, GCKR, EMCN, POLR3H, MAPT, DPP6, SORL1, DRD2, SEZ6L2, CADM2, FTO, TCF4, ADH1B, SYT14, ARID4A, SIX3, OTX2
Column: brainsci-11-00435.nxml--Gene_Symbol
Caption: that were confirmed as significant in at least two GWAS studies are listed in **Table 1**  16 genes that were differentially expressed (FDR p < 0.05) in the dorsomedial thalamus of AUD subjects and have also been found to be significantly (FDR p < 10−8) associated with AUD or alcohol consumption phenotypes in at least two independent recent GWAS studies (2019–2000: Evangelou et al., 2019 [4]; Liu et al., 2019 [6]; Sanchez-Roige et al., 2019 [7]; Zhou et al., 2020 [8]; Thompson et al., 2020 [9]; Gelernter et al., 2019 [34]; Karlsson et al., 2019 [35]). The highest GWAS p-value has been given. More detailed information about GWAS phenotypes and p-values can be found in Supplementary Table S6ARID4AARPC1BCADM2CRHR1DPP6DRD2FTOMAPTOTX2POLR3HSEZ6L2SORL1SYT14TCF4ADH1BADH7EMCNGCKRSIX3

Paper: PMC8066746
